Paper: PMC7376782
Gene lists read by software from the paper's tables and supplementary files (Rummagene). Names were converted to human gene symbols, whatever the organism studied; row order is not kept.

Column: 10815_2020_1833_MOESM5_ESM.docx-0-Gene_symbol_according_to_the_HGNC_nomenclature
Caption: of the menstrual cycle, omics level, and source reference are presented in Supplementary file **S5**  (DOCX 141 kb)
Genes (66): MUC5B, VCAN, DDX17, DST, HSPD1, CDK10, FAM76B, BPIFB1, CAPZB, TPM4, IMMT, VIM, CRISP3, FOS, NDUFS1, AMY2B, CCN1, EPHX1, LMNB2, PRDX2, OVGP1, ANXA5, NFAT5, SCGB2A2, POMZP3, HSP90AB1, ANXA4, EGR1, ANXA2, NR4A1, TUBB, PDIA3, EIF1, HSPA9, ZFP36, FN1, PRDX3, PARK7, YWHAE, GNB1, TOP2A, JUNB, RRM2, FOSB, HSPB1, ANLN, GANAB, LONRF2, CDA, COL6A2, GSN, VCL, AFF4, PCSK5, SIRAL2, SPTAN1, HSPA5, MT1F, ELN, S100A8, ACTB, TCP1, ATP5F1B, TRPM6, PCYOX1, CCT8
